Paper: PMC11014662
Gene lists read by software from the paper's tables and supplementary files (Rummagene). Names were converted to human gene symbols, whatever the organism studied; row order is not kept.

Column: jci-134-168536-s148.pdf-2-Target
Genes (7): CD19, CD3E, CD4, CD44, CD5, CD69, CD8A

Column: jci-134-168536-s148.pdf-3-Target
Genes (6): CD14, CD19, CD34, CD5, CD7, CD8A
